Source: Rummagene, which extracts columns of genes from supplementary tables. Genes are given as human symbols even where the study used another organism, and not in the table's order.

Genes (5): GRK6 GRK5 GRK3 GRK4 GRK2
Column: ijbsv14p0189.nxml--GRK_subtype
Caption: discuss the role of GRKs in cancer progression (an overview is summarized in Table **1**)  Summary of previous studies investigating GRKs in cancerGRK2GRK2/5/6GRK2/6GRK3GRK4GRK5GRK6GRK1/7

Paper: PMC5821040
